Paper: PMC10520342
Source: Rummagene, which extracts columns of genes from supplementary tables. Genes are given as human symbols even where the study used another organism, and not in the table's order.

Column: main.nxml--Pathway
Caption: expression was also significantly downregulated with WGM on both concentrations but not with WGG (**Table 2**)  Changes in the expression of breast cancer and cell death genes in MCF7 cells treated with wheatgrass extract under Gravity and Microgravity (20 rpm) conditions5X-IC50Breast CancerJUNIL6MAPK8GSTP1ABCG2CST6RARBRASSF1HIC1ESR1CCND1BCL2ARBADERBB2AKT1PGRAPCBRCA1CCNE1RB1BIRC5MMP9EGFRCDH1TP53TGFB1Cell DeathBCL2A1GADD45αIGF1TNFRSF11BTNFCTSSBIRC3CASP6CASP2DFFACASP7CD40LGCCDC103KCNIP1
Genes (40): ESR1 HIC1 PGR EGFR CTSS BCL2A1 BIRC3 APC CASP2 BCL2 DNAAF19 BIRC5 RASSF1 BRCA1 CST6 CDH1 JUN ERBB2 CASP6 ABCG2 TP53 CCNE1 MAPK8 AR IL6 IGF1 CASP7 GSTP1 RB1 TGFB1 MMP9 TNFRSF11B CCND1 KCNIP1 AKT1 DFFA RARB BAD CD40LG TNF
